Source: Rummagene, which extracts columns of genes from supplementary tables. Genes are given as human symbols even where the study used another organism, and not in the table's order.

Genes (26): CCNA2, CCND1, CDC42, CDK2, CDK6, CDKN1A, CDKN2C, CREBBP, EGFR, ETS1, GRB2, HSPA5, HSPB1, JUN, KRAS, LAMTOR3, MAP2K1, MAP2K2, MAP2K3, MAP2K4, MAP2K7, MAPK3, MAX, PAK1, RAF1, SMAD4
Column: cddis2017406a.nxml--MAPK_qPCR_pathway_array_log2; cddis2017406a.nxml--Unnamed_4
Caption: in the BRAFi-resistant cells, and also on the recently reported BRAFi resistance mediator EPHA2 (**Table 2**)  Anlysis of selected mRNA and protein expression alterations in the BRAFi-resistant cell lines compared with A375 parental cellsProteinCD166CD13CCND1EFNA1*EGFREPHA2FLI1*METMITFPTENSOX10

Genes (11): ALCAM, ANPEP, CCND1, EFNA1, EGFR, EPHA2, FLI1, MET, MITF, PTEN, SOX10
Column: cddis2017406a.nxml--Unnamed_0

Genes (9): ALCAM, ANPEP, CCND1, EGFR, EPHA2, MET, MITF, PTEN, SOX10
Column: cddis2017406a.nxml--Unnamed_7

Paper: PMC5596587
